Paper: PMC12391449 (part 2 of 4)
Gene lists read by software from the paper's tables and supplementary files (Rummagene). Names were converted to human gene symbols, whatever the organism studied; row order is not kept.

Column: 41467_2025_63498_MOESM5_ESM.xlsx-WT_IP_SMI_signif_LFC2-gene_id
Genes (1037): AARS1, ABCC2, ABCC6, ABHD12, ABHD15, ABL1, ABL2, ACADVL, ACAP3, ACSL3, ACSL4, ACTB, ACTN4, ACTR1A, ACVR1, ACVR1B, ADCK5, ADCY9, ADGRA3, ADGRL1, ADGRL2, ADI1, ADISSP, ADM, ADPGK, AFDN, AGPAT2, AGRN, AHCTF1, AHDC1, AJUBA, AKAP8L, AKAP9, AKIRIN2, AKT2, ALCAM, ALG3, AMOTL2, AMPD2, ANAPC2, ANKMY1, ANKRD11, ANKRD13D, ANKRD52, ANKS1B, ANO10, ANO9, ANP32B, ANPEP, AOPEP, AP2A1, AP2A2, AP5B1, AP5Z1, APH1A, APOC1, ARFGAP1, ARFGEF1, ARFRP1, ARHGAP35, ARHGAP5, ARHGDIA, ARHGEF7, ARID1A, ARID3A, ARSA, ARSB, ARVCF, ASAH1, ASGR1, ASPH, ASPNAT, ASXL1, ATAD3B, ATF4, ATG4B, ATP11A, ATP11B, ATP13A1, ATP13A3, ATP1A1, ATP1B1, ATP2A2, ATP2B1, ATP2B2, ATP2C1, ATP5MC3, ATP5ME, ATP7B, ATXN1, ATXN2, ATXN2L, ATXN7L3B, AZIN1, B3GALT6, B4GALT5, BAG6, BAHCC1, BAIAP2L1, BAMBI, BAZ1B, BAZ2A, BCAM, BCAP31, BCAR1, BCL2L1, BCL3, BCL9L, BCR, BICC1, BLTP2, BMF, BMP2, BMPR2, BRD1, BRD4, C11orf24, C1orf35, C3, CACFD1, CALU, CAMK2N1, CAMSAP3, CANX, CAPN15, CAPZB, CARD10, CARHSP1, CBX3, CCDC97, CCNG2, CCNL2, CCS, CCT3, CD164, CD276, CD320, CDC37, CDC42BPB, CDC42EP1, CDK10, CDK17, CDK2AP2, CDK5RAP2, CEBPA, CEBPB, CELF1, CELSR1, CEMIP2, CENPB, CENPX, CEP72, CERS2, CHAF1A, CHCHD10, CHDH, CHLSN, CHPF2, CHST13, CHTF18, CIRBP, CIZ1, CKB, CLCN7, CLDN1, CLIC1, CLINT1, CLK2, CLPTM1, CLSTN1, CLSTN3, CMTM8, COCH, COL18A1, COL27A1, COLGALT1, COPE, COPS7B, CORO1B, CPNE1, CPSF1, CPSF4, CPSF7, CREB3L2, CREBBP, CRIM1, CRTC1, CSAD, CSF3R, CSK, CSNK1D, CSNK1G2, CTBP1, CTC1, CTDSP1, CTPS2, CTSA, CTSB, CTTN, CUX1, CYBA, D2HGDH, DAG1, DAZAP1, DCBLD2, DCUN1D4, DDAH2, DDB1, DDOST, DDX17, DDX31, DEF8, DENND4B, DGCR2, DHCR24, DHCR7, DHFR, DHRS3, DHRS7, DHX15, DIAPH1, DIDO1, DIPK1B, DLG5, DMWD, DNAAF5, DNAJB9, DNAJC1, DNM1, DNM2, DPAGT1, DPP3, DPP7, DRAM1, DUS3L, DUSP5, DUSP8, DUSP9, DVL1, DYNC1H1, DYNLL1, DYNLL2, E2F1, ECE1, ECI1, EEF1D, EGFR, EHBP1, EHMT1, EIF1, EIF3A, EIF3B, EIF3G, EIF4EBP1, EIF4EBP2, EIF4G1, EIF4G2, EIF4G3, EIF5A, ELOVL1, EME2, ENOSF1, ENTPD5, ENTR1, ENTREP3, EPHA2, EPHA5, EPHB4, EPN1, EPPK1, EPS8L2, ERCC2, ERO1A, ERP29, ERP44, ESYT1, ESYT2, EWSR1, EXOC3L4, EXT1, FADS1, FADS2, FAM107B, FAM171A1, FAM193B, FAM219B, FAM222B, FAM234A, FASN, FASTK, FBLIM1, FBRSL1, FBXL18, FBXL19, FBXO46, FBXW5, FDFT1, FDPS, FGA, FGFR3, FGFR4, FGFRL1, FIGNL2, FMNL2, FNDC3B, FOXK1, FOXRED2, FRAT2, FTH1, FURIN, FZD4, FZD5, FZR1, GAK, GAMT, GAPDH, GARRE1, GAS2L1, GATA2, GBA2, GBF1, GIGYF1, GNA12, GNAQ, GNAS, GNB1, GNL3L, GOLIM4, GPAT4, GPC3, GPRC5C, GRINA, GRK2, GRSF1, GSE1, GSK3B, GSPT1, GTPBP2, GTPBP3, GUK1, GUSB, GYG1, H6PD, HAPSTR1, HCFC1, HDAC2, HDAC5, HDGF, HDLBP, HECTD1, HEG1, HELZ, HELZ2, HES4, HES6, HGD, HGS, HIC2, HINT1, HIPK2, HM13, HMGA2, HMGB2, HMGCS1, HMGN1, HNF4A, HNRNPA2B1, HNRNPC, HNRNPF, HNRNPH1, HNRNPH3, HPN, HS2ST1, HS3ST3B1, HSF1, HSF4, HSP90AA1, HSP90AB1, HSPA5, HSPB1, HSPG2, HUWE1, HYOU1, ICMT, ID1, IGF1R, IGF2, IGF2BP1, IGF2BP2, IGF2R, IKBKG, ILF3, IMMP2L, IMPDH1, INO80, INPPL1, INSR, INTS1, INTS11, INTS6, IQGAP3, IQSEC1, IRAK1, IRF2BP2, IRS1, IRS2, ITCH, ITGAV, ITGB5, ITM2C, IVNS1ABP, JAG1, JMJD8, JOSD1, JUN, JUND, KANSL1, KDELR1, KDM2A, KDM6B, KEAP1, KIAA0232, KIAA2013, KIF13B, KIF1C, KIF5B, KLF13, KLHDC4, KMT2B, KMT2D, LAMA5, LAMB1, LAMP1, LAMTOR1, LAMTOR4, LAPTM4B, LARP1, LCOR, LDLR, LEMD2, LENG8, LEPROTL1, LETM1, LHFPL2, LMAN1, LMF2, LMNA, LMTK2, LONP1, LPGAT1, LPIN2, LRP1, LRP3, LRP5, LRPAP1, LRRC14, LSS, LTBP3, LTO1, LZTS3, MACROD1, MAEA, MAFK, MAN1A1, MAN1B1, MAN2A1, MAN2A2, MAP2K2, MAP3K11, MAP4, MAP4K4, MAPK12, MAPK1IP1L, MARCHF3, MARCKS, MARCKSL1, MASP1, MAZ, MBD3, MBD6, MBOAT7, MCM7, MDK, MED15, MED16, MED24, MED28, MEGF8, MEGF9, MET, METTL26, MEX3A, MEX3D, MFHAS1, MGAT1, MGAT4B, MGMT, MGRN1, MGST1, MICAL3, MICALL2, MIDEAS, MKNK2, MLF2, MLLT1, MLXIPL, MMP15, MORC2, MPST, MRFAP1, MROH1, MRPS34, MSANTD2, MSL1, MTA1, MTPN, MTSS2, MVD, MXD4, MYADM, MYBBP1A, MYDGF, MYO1B, MYO1C, MYO9B, MYRF, MZF1, NACC1, NACC2, NADK, NADK2, NAPRT, NAT14, NBEAL2, NCAPH2, NCKAP1, NCLN, NCOA2, NCOR2, NDST1, NDUFV1, NECTIN2, NECTIN3, NEMP1, NES, NFATC2, NFE2L1, NFE2L2, NFE2L3, NHSL1, NICOL1, NID1, NINL, NOC2L, NOMO1, NONO, NOP53, NOTCH1, NPLOC4, NPM1, NR2F6, NRIP1, NSD2, NT5DC2, NUCB1, NUCKS1, NUFIP2, NUMA1, OBSL1, OLFM2, ONECUT1, ONECUT2, OPLAH, OSBP, OTUB1, OTUD5, OXER1, PABIR2, PABPC1, PABPC4, PACS1, PACSIN2, PAFAH1B2, PAH, PALS2, PAQR9, PARD3, PAXBP1, PBX2, PC, PCBP2, PCDHB5, PCED1A, PCNX3, PCSK6, PCSK9, PCYT2, PDE3B, PDE8A, PDGFA, PDIA5, PDLIM7, PDXK, PDZD8, PERP, PFKL, PFN1, PGAP6, PGP, PHC2, PHETA1, PHF19, PHLPP1, PHPT1, PICALM, PIEZO1, PIM3, PIP5K1C, PITPNM1, PKD1, PKM, PKN3, PLCG1, PLD1, PLD3, PLEC, PLEKHA1, PLEKHA6, PLEKHA7, PLEKHG2, PLEKHJ1, PLOD3, PLPP5, PLTP, PLXNA1, PLXNA3, PLXNB1, PLXNB2, PLXND1, PNKP, POFUT2, POGZ, POLE, POLG, POLR2E, POLR2H, POLR3H, POLRMT, POM121, POR, POU2AF3, PPIA, PPP1R12C, PPP1R15B, PPP1R16A, PPP1R2, PPP1R35, PPP2CB, PPP4R3A, PPP5C, PPP6R1, PPP6R2, PRDM16, PRKAA1, PRKCSH, PRKD2, PRKDC, PRMT2IP, PROSER1, PROX1, PRRC2A, PRRC2B, PRTFDC1, PSAP, PSMA7, PTBP1, PTGES2, PTGES3, PTK2, PTMS, PTOV1, PTPRF, PTPRK, PTTG1IP, PVR, PYCR1, QPCTL, QPRT, QSOX2, QTRT1, R3HDM4, RAB11B, RAB11FIP1, RAB14, RAB3D, RAB40C, RABL6, RAI1, RAN, RANGAP1, RAP1A, RAP2B, RAPGEF1, RASSF3, RBCK1, RBM3, RBP4, RBPMS, RCC2, RDH10, REEP4, RERE, REXO1, RHBDD3, RHBDF1, RHOF, RHOT2, RIPK4, RNF126, RNF187, RNF26, RNF38, RNF44, ROBO1, ROCK1, RPE, RPL10, RPL12, RPL22, RPL28, RPL8, RPLP0, RPLP2, RPN1, RPS11, RPS16, RPS4X, RPS6KA3, RPS6KB2, RPS8, RPTOR, RRBP1, RREB1, RTKN, RTN4, RTN4RL1, RUSF1, RXRA, S100A10, SACK1G, SACK1H, SAMM50, SAPCD2, SARAF, SBF1, SBNO2, SCAF1, SCAF4, SCAF8, SCAMP3, SCAMP4, SCARB1, SCD, SCRIB, SDC1, SDC3, SDC4, SEC61A1, SEL1L3, SELENON, SELENOO, SEMA4C, SEMA6B, SEPHS2, SEPTIN9, SERF2, SERINC1, SERINC2, SERPINA5, SERPINE2, SERPINF1, SERPINF2, SET, SETD2, SETD5, SF1, SGTA, SH3GL1, SH3PXD2A, SH3TC1, SHANK2, SHANK3, SHC1, SHC2, SHISA5, SHMT2, SHROOM1, SIGMAR1, SIN3B, SINHCAF, SIPA1L3, SIX5, SKI, SLC12A7, SLC15A4, SLC16A3, SLC17A9, SLC18B1, SLC1A5, SLC20A2, SLC22A23, SLC25A1, SLC25A42, SLC26A1, SLC26A6, SLC29A1, SLC29A2, SLC2A4RG, SLC2A6, SLC35B2, SLC35E2B, SLC35H1, SLC38A1, SLC38A10, SLC38A2, SLC38A3, SLC39A10, SLC39A14, SLC43A1, SLC46A1, SLC4A2, SLC75A1, SLC7A10, SLC7A5, SMAD5, SMAD6, SMAD7, SMARCC1, SMG5, SMO, SMTN, SNAPC4, SND1, SNRNP70, SNRPB, SORCS2, SOX12, SOX4, SOX9, SPACA6, SPATS2L, SPC24, SPG7, SPON2, SPPL2B, SPRED2, SPTAN1, SPTBN1, SPTBN2, SQLE, SQSTM1, SREBF1, SREBF2, SRRM2, SRRT, SRSF10, SRSF11, SRSF4, SRSF5, SRSF9, SSBP3, SSBP4, SSH3, SSU72, ST3GAL2, STARD7, STAU1, STC2, STK11, STK25, STK32C, STRN3, STRN4, STX10, SUN1, SUPT20H, SURF4, SYNJ2, SYT7, SYVN1, TACC1, TACC3, TAF4, TAGLN2, TALDO1, TAPBP, TARS1, TBC1D16, TBC1D9, TBCD, TCF20, TCF25, TCF3, TCF7L2, TCIRG1, TEAD2, TENT4A, TFE3, TGFB1, TGFBR2, TGOLN2, THBS1, THOP1, TIAL1, TICRR, TIMM44, TJAP1, TLE1, TLE5, TLN1, TLNRD1, TM9SF4, TMBIM1, TMC6, TMED5, TMEM109, TMEM115, TMEM127, TMEM132A, TMEM150B, TMEM161A, TMEM175, TMEM176B, TMEM184A, TMEM184B, TMEM259, TMEM63A, TMEM9, TMPO, TMUB1, TNFRSF10D, TNFRSF12A, TNFRSF21, TNPO2, TNRC18, TOB2, TOLLIP, TOM1, TOP3B, TOR4A, TPCN2, TPM2, TPM4, TRA2A, TRABD, TRAF4, TRAPPC14, TRAPPC6A, TRIM65, TRIM71, TRIM8, TRMT2A, TRNP1, TRPC4AP, TSC2, TSHZ2, TSKU, TST, TTF2, TTYH3, TUBGCP2, TUBGCP6, TUG1, TXNRD2, TYK2, U2AF2, UBA3, UBALD1, UBE2D3, UBE2E1, UBE2S, UBN2, UBR4, UBR5, UBTD2, UCHL1, UCKL1, UGDH, ULK1, UNKL, UPF1, UQCC1, USP19, USP22, VASP, VAT1, VAV2, VCP, VEGFA, VWCE, WDR13, WDR26, WDR33, WDR4, WDR6, WNK1, WNK2, WSB1, XAB2, XPO1, YIF1A, YIPF3, ZBTB46, ZBTB7A, ZBTB7B, ZC3H4, ZC3H7B, ZCCHC14, ZFP36L2, ZFTA, ZFX, ZHX2, ZIC1, ZKSCAN1, ZMIZ1, ZNF281, ZNF316, ZNF444, ZNF516, ZNF519, ZNF598, ZNF618, ZNF703, ZNF787, ZNF865, ZXDC, ZYX

Column: 41467_2025_63498_MOESM5_ESM.xlsx-D1467G_IP_SMI_signif-gene_name
Genes (1655): A2M, AARS1, ABCA1, ABCA2, ABCC2, ABCC6, ABHD12, ABHD15, ABHD17A, ABHD3, ABL2, ABTB1, ACAA1, ACACA, ACAD9, ACADVL, ACAP3, ACD, ACIN1, ACLY, ACP2, ACSL3, ACSL4, ACTB, ACTG1, ACTN1, ACTN4, ACTR3B, ACVR1B, ADAMTS13, ADAMTSL4, ADCY6, ADCY9, ADGRA3, ADGRL1, ADGRL2, ADIPOR2, ADISSP, ADM2, ADNP, ADPGK, ADRM1, AFDN, AFP, AGFG2, AGPAT2, AGPAT3, AGRN, AGT, AHCY, AHDC1, AHNAK, AHSG, AIG1, AKAP1, AKAP13, AKAP8L, AKR1A1, AKT2, ALB, ALCAM, ALDH4A1, ALG12, ALG3, AMBP, AMBRA1, AMD1, AMN, ANAPC2, ANGEL2, ANKLE2, ANKMY1, ANKRD11, ANKRD13D, ANKRD17, ANKRD28, ANKRD52, ANKS1B, ANO6, ANP32B, ANPEP, AP1B1, AP3D1, AP5B1, APEX1, APH1A, APLP2, APOA1, APOA2, APOB, APOC1, APOE, APP, APRT, ARF1, ARFGAP1, ARFGEF1, ARFRP1, ARHGAP26, ARHGAP35, ARHGAP5, ARHGDIA, ARHGEF1, ARHGEF10L, ARHGEF2, ARHGEF40, ARID1A, ARID1B, ARID3A, ARIH1, ARPC5L, ARSA, ARVCF, ASAP1, ASGR2, ASPNAT, ATAD2, ATAD3A, ATAD3B, ATF4, ATG14, ATG4B, ATL3, ATN1, ATP11A, ATP13A1, ATP13A3, ATP1A1, ATP1B1, ATP1B3, ATP2A2, ATP2B1, ATP2B2, ATP2C1, ATP5F1B, ATP5F1E, ATP5MC2, ATP6AP1, ATP6AP2, ATP6V0A1, ATP6V0B, ATP7B, ATP8B2, ATP9A, ATRX, ATXN1, ATXN2, ATXN2L, ATXN7L3, AURKAIP1, AZIN1, B2M, B3GALT6, B4GALT1, B4GALT2, B4GAT1, BAG6, BAIAP2L1, BAMBI, BAZ2A, BCAM, BCAR1, BCL2L1, BCL3, BCL9L, BCS1L, BEND3, BID, BLTP2, BLTP3B, BMF, BMP2, BRAF, BRAT1, BRD1, BRD3, BRD4, BRI3, BRMS1, BRPF1, BRPF3, BRWD1, BSG, BTBD3, BTG1, C11orf24, C19orf25, C1QTNF6, C1RL, C1orf159, C2orf72, C3, C6orf62, CA5A, CACFD1, CALM3, CALR, CAMK2N1, CAMKK2, CAMSAP1, CANT1, CANX, CAPN1, CAPN12, CAPN15, CAPNS1, CARHSP1, CASP2, CASZ1, CBS, CBX3, CBX5, CCDC61, CCDC97, CCN2, CCNC, CCND1, CCNI, CCS, CCT3, CD151, CD164, CD24, CD276, CD63, CD7, CDC25A, CDC34, CDC37, CDC42BPA, CDC42BPB, CDC42EP1, CDC50A, CDIPT, CDK10, CDK2AP2, CDK4, CDS2, CDV3, CEBPA, CECR2, CELF1, CELSR1, CELSR2, CEMIP2, CENPB, CENPF, CENPT, CENPX, CEP104, CEP170B, CEP192, CEP72, CERS2, CFL1, CHAF1A, CHCHD10, CHCHD2, CHD7, CHD8, CHKA, CHLSN, CHMP1A, CHPF, CHPF2, CHST13, CHTF18, CIB1, CIC, CKAP4, CKB, CLCN2, CLCN7, CLDN1, CLIC1, CLIC4, CLIP1, CLK2, CLP1, CLPTM1, CLPTM1L, CLSTN1, CLSTN3, CLTA, CLU, CMPK1, CMTM6, CMTM8, CNIH1, CNOT12, COA1, COCH, COL18A1, COL27A1, COL2A1, COLGALT1, COPA, COPE, CORO1B, COX5A, COX6A1, CPD, CPLX1, CPNE1, CPSF1, CPSF6, CPSF7, CREB3L2, CSF3R, CSK, CSNK1A1, CSNK1D, CSNK1G2, CST3, CSTPP1, CTBP1, CTDSP2, CTDSPL2, CTNNB1, CTNNBIP1, CTSA, CTSB, CTSC, CTSZ, CTTN, CUL2, CXCL16, CXXC5, CYB561A3, CYBA, CYBC1, CYP26B1, CYP4F12, CYP51A1, D2HGDH, DAD1, DAG1, DAPK1, DAZAP1, DBN1, DBNL, DCAF10, DCBLD2, DCUN1D1, DDB1, DDOST, DDRGK1, DDX17, DDX24, DDX39A, DDX54, DENND10, DENND1A, DENND2A, DENND4B, DENND5A, DESI1, DGAT2, DGCR2, DGCR8, DGKQ, DHCR24, DHCR7, DHFR, DHRS7, DHX30, DIAPH1, DIDO1, DIPK1B, DKK1, DLAT, DLG5, DLK1, DMWD, DNAAF5, DNAJC22, DNAJC5, DNAJC9, DNM1, DNM2, DNMT1, DNMT3A, DOCK6, DOHH, DOLPP1, DOT1L, DRG2, DST, DUS1L, DUSP16, DUSP5, DUSP6, DUSP8, DUSP9, DVL1, DVL3, DXO, DYNC1H1, DYNC2I2, E2F1, E2F4, EBPL, ECH1, ECHDC2, EDEM1, EDF1, EEF1A1, EEF1B2, EEF1D, EEF2, EFCAB14, EFNA1, EGFR, EHBP1, EHD4, EHMT1, EIF2D, EIF3A, EIF3B, EIF3G, EIF3L, EIF4G1, EIF4G2, EIF4G3, EIF5A, ELAC2, ELF1, ELFN1, ELL, EMC3, EME2, EML3, ENAH, ENO1, ENTPD4, ENTPD5, ENTR1, ENTREP3, EPG5, EPHA2, EPHB4, EPN1, EPPK1, EPS15, EPS8L2, EPS8L3, ERBB2, ERBB3, ERCC1, ERCC2, ERGIC1, ERO1A, ERP29, ERRFI1, ESYT1, EWSR1, EXOC3L4, EXOC7, EZR, F12, F2, F7, FADD, FADS1, FADS2, FADS3, FAM117A, FAM171A2, FAM193B, FAM219A, FAM222B, FAM50A, FANCA, FANCG, FARP1, FASN, FASTK, FAU, FBLN1, FBRS, FBRSL1, FBXL14, FBXL18, FBXL6, FBXO11, FBXO31, FBXO34, FBXO46, FBXW5, FCGRT, FDFT1, FDPS, FGA, FGF12, FGFR3, FGFR4, FGFRL1, FGL1, FHIP2B, FIGNL2, FIS1, FLNA, FLVCR1, FN1, FNDC3B, FOXK1, FOXK2, FOXM1, FOXP4, FRAT2, FSCN1, FST, FTCD, FTH1, FTL, FUBP3, FUCA2, FUOM, FURIN, FYCO1, FZD5, G2E3, G3BP1, GAA, GAK, GALNS, GALNT2, GANAB, GAPDH, GATA4, GATD1, GBA2, GC, GCLM, GCN1, GDI2, GGCX, GGH, GGT7, GID8, GIGYF1, GLG1, GLRX3, GLS, GLUL, GLYCTK, GMPPA, GMPPB, GNA11, GNA12, GNAI2, GNAQ, GNAS, GNB1, GNS, GOLGA4, GPAA1, GPC3, GPC6, GPR107, GPS1, GPX4, GRAMD1A, GRIA3, GRINA, GRIPAP1, GRK2, GRSF1, GSDMD, GSE1, GSTP1, GTPBP2, GTSE1, GULP1, GUSB, H1-0, H1-10, H1-4, H2AX, H6PD, HCFC1, HDAC2, HDAC5, HDAC6, HDGF, HDLBP, HECTD1, HECTD4, HEG1, HELZ2, HERC2, HERC4, HES4, HES6, HGD, HGFAC, HGS, HINT1, HIPK2, HM13, HMGA2, HMGCR, HMGCS1, HMGN1, HMGN2, HNF4A, HNRNPA0, HNRNPA2B1, HNRNPA3, HNRNPAB, HNRNPDL, HNRNPF, HNRNPH1, HNRNPK, HNRNPL, HNRNPM, HNRNPU, HNRNPUL1, HOXA3, HP1BP3, HPN, HS2ST1, HS3ST3B1, HS6ST1, HS6ST2, HSF1, HSP90B1, HSPA5, HSPG2, HTT, HUS1, HUWE1, HYOU1, ICMT, ID1, ID3, IFFO1, IFRD2, IGF1R, IGF2, IGF2BP1, IGF2BP2, IGF2BP3, IGF2R, ILF3, IMPDH1, INAFM2, INF2, ING5, INHBE, INPP5E, INPPL1, INSIG1, INSR, INTS1, INTS11, INTS6, IPO7, IPO9, IQGAP3, IQSEC1, IRAK1, IRF2BP2, IRF2BPL, IRS1, ISCA1, ITGA5, ITGAV, ITGB1, ITGB5, ITIH2, ITM2B, ITM2C, IVNS1ABP, JAG1, JAGN1, JOSD1, JUN, JUND, KBTBD2, KCNJ8, KCTD17, KDELR1, KDM2A, KDM2B, KDM4B, KDM5C, KDM6A, KHSRP, KIAA0232, KIAA0930, KIAA1671, KIF12, KIF18B, KIF1C, KIF21A, KLC1, KLF13, KLF16, KLF6, KLHDC3, KLHL17, KLHL22, KMT2D, KMT5B, KPNA4, KRT18, KXD1, LAMA5, LAMB1, LAMC1, LAMP1, LAPTM4B, LARGE1, LARP1, LARP4B, LAS1L, LATS2, LDLR, LEMD2, LENG8, LETM1, LGR4, LHFPL2, LIPC, LLGL2, LMAN1, LMBR1, LMF2, LMNA, LMNB1, LMNB2, LMTK2, LOC102724594, LONP1, LOX, LPCAT3, LPIN2, LRCH3, LRP1, LRP10, LRP3, LRP5, LRP8, LRPAP1, LRRC14, LSS, LTB4R2, LTBP1, LTBP3, LTO1, LUC7L, LZTS3, MACF1, MACROD1, MAFK, MAML3, MAN1A1, MAN2A1, MAN2A2, MAN2C1, MAP2K2, MAP2K7, MAP3K11, MAP4, MAPK1, MAPK12, MAPK1IP1L, MAPK8IP3, MAPKBP1, MARCHF7, MARCKS, MARCKSL1, MARVELD1, MASP1, MAT2A, MAVS, MAZ, MBD3, MBNL3, MBOAT7, MCM4, MCM5, MCM7, MCRIP2, MDK, MDN1, MED22, MED29, MEGF8, MEGF9, MEIS2, MEN1, MET, MEX3A, MEX3D, MFAP2, MFHAS1, MFSD12, MGAT1, MGAT4B, MGAT5, MGLL, MIA2, MICAL3, MICALL2, MID1IP1, MIDN, MIER1, MINK1, MKI67, MKNK2, MKRN1, MLEC, MLLT1, MLST8, MLXIPL, MMP15, MMP16, MNT, MOGS, MORC2, MORN1, MOV10, MRFAP1, MROH1, MRPS16, MRPS34, MT-ATP6, MT-CO1, MT-CO2, MT-CO3, MT-CYB, MT-ND3, MT-ND4, MT-ND4L, MT-ND5, MTA1, MTA2, MTCL2, MTHFD1L, MTMR3, MTPN, MTSS2, MVD, MVK, MXD3, MXD4, MYBBP1A, MYBL2, MYCBP2, MYH9, MYO18A, MYO18B, MYO1C, MYRF, MZT2B, NACC1, NADK, NADK2, NADSYN1, NAP1L1, NAP1L4, NCLN, NCOA2, NCOA5, NCOR2, NDOR1, NDST1, NDUFB7, NDUFB9, NDUFS3, NDUFV1, NECAB3, NECTIN2, NECTIN3, NES, NETO2, NEU1, NF2, NFATC2IP, NFE2L1, NFE2L2, NFKBIZ, NHERF1, NHSL1, NHSL3, NIBAN2, NICOL1, NID1, NINL, NIPSNAP1, NISCH, NKTR, NLE1, NLGN2, NLRP1, NME3, NME4, NOC2L, NOL4L, NONO, NOP14, NOSTRIN, NOTCH1, NOTCH3, NOVA1, NPC1, NPC1L1, NPLOC4, NPR2, NPRL2, NPTN, NR2F1, NR2F2, NR2F6, NR6A1, NRF1, NSD2, NSMF, NT5DC2, NUBP2, NUCB1, NUCKS1, NUDCD3, NUFIP2, NUP210, NUS1, OAF, OBSL1, ODC1, OGA, OGFR, ONECUT1, ONECUT2, OPLAH, ORMDL3, OSBP, OSTM1, OTUB1, OTUD5, P3H1, P4HB, PABPC1, PABPC4, PACS1, PAH, PAIP1, PAK4, PALM2AKAP2, PALS2, PAQR9, PARD3, PATZ1, PAXX, PC, PCDHB5, PCED1A, PCF11, PCGF2, PCGF3, PCMT1, PCNP, PCNT, PCNX3, PCSK6, PCSK9, PCYT2, PDE3A, PDE3B, PDE8A, PDIA3, PDIA4, PDIA5, PDLIM7, PDXK, PDZD8, PEG10, PERP, PEX16, PFKL, PFN1, PFN2, PGAP6, PGF, PGM3, PGP, PGRMC1, PHB2, PHETA1, PHKA2, PHRF1, PHYKPL, PICALM, PIEZO1, PIF1, PIK3C2B, PIM3, PIN1, PIP5K1C, PITPNM1, PKD1, PKM, PKMYT1, PKNOX1, PKP4, PLA2G7, PLAAT3, PLAGL2, PLBD2, PLCB1, PLCG1, PLD3, PLEC, PLEKHA1, PLEKHJ1, PLEKHM2, PLOD1, PLOD2, PLOD3, PLPP5, PLXNA1, PLXNB1, PLXNB2, PLXND1, PMPCB, PNKP, PNRC1, PODXL2, POFUT1, POFUT2, POLDIP2, POLE, POLG, POLL, POLR2A, POLR2E, POLR2H, POLR3H, POLRMT, POM121, POM121C, POR, PPA1, PPARG, PPAT, PPDPF, PPFIA1, PPIA, PPIB, PPM1A, PPM1G, PPM1L, PPP1R12C, PPP1R15B, PPP1R9B, PPP2CB, PPP3CA, PPP4R1, PPP4R3A, PPP6R1, PPP6R2, PPRC1, PRAG1, PRDM10, PRDX4, PRDX5, PRDX6, PRELID3A, PRKCSH, PRKDC, PRMT1, PROCA1, PROS1, PROSER3, PRPF19, PRPF38B, PRR12, PRRC2A, PRRC2B, PSAP, PSMA7, PTBP1, PTDSS2, PTGES2, PTGES3, PTK2, PTMA, PTMS, PTOV1, PTPN2, PTPN23, PTPRF, PTPRK, PTTG1IP, PUF60, PVR, PWWP2A, PYCR1, PYCR3, PYGB, QPRT, QSOX2, QTRT1, R3HDM4, RAB11B, RAB11FIP3, RAB11FIP5, RAB12, RAB1B, RAB7A, RABL6, RAC1, RACK1, RAD21, RAD51C, RAD9A, RAF1, RAI1, RALBP1, RALGAPA2, RAN, RANBP1, RANBP3, RANGAP1, RAP1B, RAPGEF1, RBBP6, RBBP7, RBCK1, RBM15B, RBM19, RBM26, RBM3, RBM33, RBM39, RBP4, RCE1, RDX, RECQL4, REEP3, REEP4, REEP6, RELN, RER1, RERE, RETREG3, REV3L, REX1BD, REXO1, RGS12, RHBDD2, RHBDD3, RHOT2, RNF10, RNF126, RNF145, RNF215, RNF220, RNF26, RNF38, RNF44, RNPS1, ROBO1, RPAP1, RPL10, RPL10A, RPL12, RPL13, RPL15, RPL18, RPL28, RPL29, RPL32, RPL35, RPL35A, RPL38, RPL5, RPL8, RPLP0, RPLP1, RPLP2, RPN1, RPN2, RPS12, RPS14, RPS16, RPS19, RPS2, RPS21, RPS23, RPS25, RPS6KA3, RPS8, RPS9, RRAS2, RRBP1, RREB1, RTL8C, RTN3, RTN4, RUFY3, RUSF1, RXRA, SACK1H, SAMD11, SAPCD2, SARDH, SBF1, SBNO2, SCAF1, SCAF4, SCAMP2, SCAMP3, SCAMP4, SCAP, SCARA3, SCARB1, SCARB2, SCD, SCMH1, SCRIB, SDAD1, SDC1, SDC2, SDC4, SDF4, SEC13, SEC16A, SEC24A, SEC24C, SEC61A1, SEC61B, SEC63, SEL1L3, SELENOM, SELENOO, SELENOP, SEMA3F, SEMA4C, SEMA4G, SEMA6B, SEPHS1, SEPHS2, SEPTIN9, SERBP1, SERF2, SERINC5, SERPINA1, SERPINF2, SERPING1, SERPINH1, SESTD1, SET, SETD2, SETD5, SETD6, SF1, SF3A2, SF3B2, SFI1, SFPQ, SFXN5, SGTA, SH3BP2, SH3GL1, SH3GLB2, SH3PXD2A, SH3TC1, SHANK2, SHANK3, SHC2, SHISA5, SHMT2, SHROOM1, SIGMAR1, SIL1, SIN3B, SINHCAF, SIPA1L3, SIX4, SIX5, SKI, SLBP, SLC12A7, SLC17A9, SLC19A1, SLC1A5, SLC20A2, SLC22A23, SLC22A31, SLC23A2, SLC25A1, SLC25A39, SLC25A5, SLC26A1, SLC26A6, SLC29A2, SLC29A4, SLC2A4RG, SLC2A6, SLC2A8, SLC30A10, SLC35A2, SLC35D2, SLC35E2B, SLC35F5, SLC35H1, SLC38A1, SLC38A10, SLC38A2, SLC38A3, SLC39A10, SLC39A14, SLC39A7, SLC3A2, SLC43A1, SLC44A1, SLC44A2, SLC45A4, SLC46A1, SLC47A1, SLC4A2, SLC4A7, SLC66A2, SLC6A11, SLC6A6, SLC75A1, SLC7A1, SLC7A2, SLC7A5, SLC9D1, SLX9, SMAD6, SMAD7, SMARCB1, SMARCC1, SMARCD3, SMC1A, SMC4, SMCHD1, SMG5, SMIM13, SMO, SMPD4, SND1, SNORC, SNRNP70, SNRPA, SNRPD2, SNX13, SNX8, SOBP, SON, SORBS3, SORCS2, SOS2, SOX12, SOX13, SOX4, SOX5, SOX9, SP8, SPAG9, SPATA20, SPATS2L, SPC24, SPG7, SPHK1, SPON2, SPPL2B, SPPL3, SPRY4, SPTAN1, SPTBN1, SPTBN2, SQLE, SQSTM1, SREBF1, SREBF2, SRPK1, SRPRA, SRRM2, SRRT, SRSF11, SRSF2, SRSF4, SRSF5, SRSF6, SRSF9, SSH3, SSR2, SSR4, SSU72, ST3GAL2, ST6GAL1, ST7L, STAP2, STARD7, STAT6, STAU1, STK11, STK24, STK25, STK32C, STK35, STRN3, STT3A, STT3B, SUGP1, SUGP2, SUMF2, SUN2, SUPT5H, SURF4, SYMPK, SYNJ2, TACC1, TACC3, TAF1C, TAF4, TAFAZZIN, TANGO2, TAOK1, TAOK2, TAPBP, TASOR2, TBC1D10B, TBC1D16, TBCD, TBL1XR1, TCF20, TCF25, TCF3, TCF7L2, TCIRG1, TCP1, TECR, TF, TFDP1, TGFB1, TGFBI, TGFBR2, TGIF2, THBS1, THBS4, THOP1, THRB, TIAL1, TIMM17B, TIMM44, TLE1, TLE5, TLK1, TLNRD1, TMBIM1, TMBIM6, TMC6, TMED2, TMED3, TMED5, TMED9, TMEM109, TMEM115, TMEM123, TMEM127, TMEM129, TMEM132A, TMEM134, TMEM161A, TMEM184A, TMEM184B, TMEM214, TMEM248, TMEM250, TMEM259, TMEM63A, TMEM86B, TMEM9, TMPO, TMUB1, TNFRSF12A, TNFRSF1A, TNFRSF21, TNIP2, TNK2, TNPO2, TNRC18, TNRC6A, TNS3, TOMM40, TONSL, TOP2B, TOP3B, TOR1A, TOR4A, TPCN1, TPCN2, TPD52L2, TPM2, TPRA1, TPST1, TPT1, TRA2A, TRABD, TRAF4, TRAF7, TRAM1, TRAP1, TRAPPC14, TRIB3, TRIM11, TRIM28, TRIM4, TRIM71, TRIM8, TRIO, TROAP, TRPC4AP, TSC2, TSC22D2, TSG101, TSPAN13, TSPAN14, TSPAN4, TSR3, TST, TTC21B, TTC3, TTR, TTYH3, TUBA1C, TUBB, TUBB4B, TUBGCP2, TUBGCP6, TUFM, TUG1, TULP4, TXNL4A, TYK2, U2AF2, UBA1, UBA52, UBAC2, UBB, UBE2D3, UBE2I, UBE2O, UBE2R2, UBE3C, UBP1, UBR4, UCHL1, UCKL1, UCP2, UGGT1, UHRF1, ULK1, UNC93B1, UNKL, UPF1, USP22, USP3, USP36, UTRN, UVSSA, UXS1, VAV2, VEGFA, VHL, VKORC1L1, VPS13A, VPS37A, VPS37C, VPS54, VTN, VWA1, VWCE, WAC, WASL, WBP1L, WDFY3, WDR26, WDR4, WDR5, WDR59, WDR6, WDR82, WFS1, WNK1, WNK2, WSB1, WWP1, XBP1, XPO1, XPO6, XRCC3, XXYLT1, YAF2, YIF1A, YIF1B, YIPF2, YIPF3, YTHDC1, YWHAB, YWHAE, YWHAG, YWHAZ, YY1, ZBED4, ZBTB45, ZBTB5, ZBTB7A, ZC3H3, ZC3H4, ZCCHC14, ZDHHC20, ZDHHC24, ZDHHC5, ZDHHC8, ZDHHC9, ZFAND5, ZFHX3, ZFP36L2, ZFTA, ZFTRAF1, ZFX, ZHX2, ZKSCAN1, ZMIZ1, ZMIZ2, ZMYND8, ZNF202, ZNF282, ZNF3, ZNF316, ZNF320, ZNF335, ZNF444, ZNF516, ZNF579, ZNF598, ZNF627, ZNF644, ZNF668, ZNF680, ZNF703, ZNF787, ZNF789, ZNF865, ZNF91, ZNRF3, ZXDC, ZYX
